Paper: PMC11445552
Gene lists read by software from the paper's tables and supplementary files (Rummagene). Names were converted to human gene symbols, whatever the organism studied; row order is not kept.

Column: 41467_2024_Article_52583.nxml-Table_1-Symbol
Genes (8): CACNB2 ITPRIPL1 MAPRE2 MARK2 NEBL NMRAL1 PRDM16 ZNF276

Column: 41467_2024_Article_52583.nxml-Table_1-Symbol_1
Genes (8): GCH1 HP KANSL1 KTN1 SLC39A8 TMEM161B TOM1L2 TRPS1

Column: 41467_2024_52583_MOESM1_ESM.pdf-267-M_ARHliGAP35_s_ic
Genes (5): CCDC88A CTNND2 DDX39B FAT3 GMNC

Column: 41467_2024_52583_MOESM1_ESM.pdf-267-M_BCL2L1es_ic
Genes (5): CCDC88C CD101 DCC DSCAM GRM7

Column: 41467_2024_52583_MOESM4_ESM.xlsx-SI-Data_1-Unnamed_16
Genes (49): ABCG2 ABHD12 ABI2 ALPL ARHGAP35 BCL2 BCL2L1 BTN1A1 C16orf95 CCDC88C CDC42SE2 DCC DSCAM DSCAML1 FAT3 GMNC GPATCH8 GRM7 H4C5 HELZ HMGA2 JAZF1 JCAD LYRM7 MACROD2 MYLK2 MYOF NCR3 NPIPB8 NUAK1 PBX3 PDXDC1 POU2F2 PPP4R3A PRDM16 PTGFRN PTPRA RASGRP3 ROBO1 SCAI SH2B1 SHTN1 SLC39A8 STRN USP3 VIT ZNF385D ZNF521 ZNRF3

Column: 41467_2024_52583_MOESM4_ESM.xlsx-SI-Data_3-Unnamed_15
Genes (50): ABCG2 ADAM12 APOE ARHGAP35 C16orf95 CCDC88A CDC42SE2 CTNND2 DCC DDC DLG2 DSCAM DSCAML1 FASTKD4 FAT3 GMNC GPATCH8 GRM7 H4C5 ICA1 KCND3 KDM2B LMF1 LRCH4 LRMDA MACROD2 MLLT10 MYLK2 NPIPB8 NUAK1 NUP160 PBX3 PDXDC1 PLEKHA1 PPP4R3A PRDM16 PTGFRN PTPN1 PTPRA PYGB RFTN1 ROBO1 SEMA3F SHTN1 SLC39A8 STK36 TRIM10 VAT1 VIT XRN1

Column: 41467_2024_52583_MOESM4_ESM.xlsx-SI-Data_3-Unnamed_24
Genes (62): ABCG2 ABHD12 APOE ARHGAP35 BCL2L1 C16orf95 CCDC88A CCDC88C CCDC90B CCM2 CD101 CNOT9 CTNND2 DCC DDX20 DSCAM DSCAML1 FAT3 FIGNL1 GLCCI1 GMNC GRM7 HINT1 HLA-A IHO1 ITGA2B KDM2B KLF3 KTN1 LMF1 LRMDA LRRC71 MACROD2 MOSPD3 MTNR1B NBR1 NCR2 NUAK1 PDXDC1 PDZK1IP1 PI4KA PINX1 PLEKHA1 POLG PRDM16 PTPRA RFTN1 ROBO1 SESN3 SHTN1 SIX3 SLC39A13 SLC39A8 SMIM19 SP8 STRN THNSL1 TMEM161B TNP1 UROS XRN1 ZNF521

Column: 41467_2024_52583_MOESM4_ESM.xlsx-SI-Data_4-Unnamed_10
Genes (256): ABCF1 ABCG2 ABHD12 ABT1 ACSL6 ADAM12 AGBL2 AGFG2 AIF1 AMZ1 ANAPC5 ANKRD42 AP2S1 APOBR APOC1 APOE ARHGAP35 ARHGEF11 ATAT1 ATP2A1 ATR ATXN2L BAG6 BANK1 BCL2L1 BCS1L BRCA1 BSN BTN1A1 BTN3A2 C16orf95 C1QTNF4 C2 C3orf62 C6orf15 CACNA2D2 CAMKV CATSPERB CCDC200 CCDC88A CCDC88C CCDC90B CCHCR1 CCM2 CD101 CD19 CDC42SE2 CDHR4 CELF1 CIMIP7 CLN3 CNOT9 COX4I2 CRKL CTDSP1 CTNND2 CYP27A1 DAG1 DCC DDAH2 DDC DDX20 DEFB124 DHX16 DLG2 DNAJC1 DSCAM DSCAML1 DUSP15 EIF3CL ENKUR ENO4 ENTPD6 ETV3L FAM171A2 FAM180B FANK1 FASTKD4 FAT3 FNBP4 FOXS1 FZD2 GAPVD1 GINS1 GMNC GNA12 GNAI2 GNAT1 GNL1 GPATCH8 GRM7 H1-3 H1-4 H2AC6 H2BC5 H2BC9 H3C6 H3C8 H4C5 H4C6 HEATR5B HINT1 HLA-B HLA-C HLA-E HLA-G HM13 HSPA1A HSPA5 ICA1 ID1 IER3 IFI35 IHO1 IL27 INKA2 IP6K1 ISL1 ITGA2B KCND3 KDM2B KLF3 KTN1 LAT LMF1 LRCH4 LRMDA LRRC71 LSMEM2 LYRM7 MACROD2 MAPKAP1 MCCD1 MDC1 MICB MLLT10 MOG MRPS26 MTCH2 MYBPC3 MYLK2 MYO1G NACAD NANP NBR1 NCR3 NDUFS3 NFATC2IP NFKBIL1 NICN1 NINL NPAS1 NPIPB6 NPIPB8 NPIPB9 NPRL2 NRM NUAK1 NUP160 NUPR1 PBX3 PDXDC1 PEAR1 PI4KA PILRA PKD2 PLCD4 PLEKHA1 PLS1 POLR1H POU5F1 PPP1R11 PPP1R18 PPP4R3A PPP6C PRDM16 PRR3 PRRC2A PRTFDC1 PSG1 PSMC3 PSORS1C1 PTGFRN PTPN1 PTPRA PYGB RABEP2 RABEPK RAPGEF6 RAPSN RASSF1 RBM5 RBM6 RFTN1 RHOA RIPOR3 RND2 RNF123 RNF25 RNF34 RNF39 ROBO1 RPL27 RUNDC1 SBK1 SCAI SEMA3F SGF29 SH2B1 SHTN1 SIX3 SKIDA1 SLC20A2 SLC38A3 SLC39A13 SLC39A8 SLC44A4 SMIM19 SNAP29 SOX7 SOX8 SPI1 SPNS1 STK36 STRN SULT1A1 SULT1A2 TBPL2 TCF19 THNSL1 TMEM106A TMEM161B TOMM40 TPX2 TRAIP TRIM10 TRIM15 TRIM26 TRIM31 TRIM39 TRIM40 TSC22D4 TTLL4 TTLL9 TUFM TUSC2 USP37 USP4 VAT1 VIL1 VIT VPS16 XKR6 XRN1 ZNF142 ZNF521

Column: 41467_2024_52583_MOESM4_ESM.xlsx-SI-Data_5-Supplementary_Data_5_Genome-wide_gene-based_association_analyses_for_basal_ganglia
Genes (140): AARSD1 ABHD12 AGBL2 AKR1A1 AMZ1 ANKRD42 APOBR APOE ARHGAP35 ARHGEF11 ATP2A1 ATXN2L BCL2L1 BRCA1 C16orf95 CCDC88A CCDC90B CD101 CD19 CELF1 CLN3 CNOT9 COX4I2 DCC DEFB124 DLG2 DNAJC1 DSCAM DSCAML1 DUSP15 EIF3C EIF3CL ENO4 FAM117B FAT3 FNBP4 FOXS1 GCAT GINS1 GMNC GPX6 GRB10 H2BC5 HM13 ICA1L ID1 IFI35 IL27 ISL1 JCAD KLF3 KTN1 LMF1 LRRC71 LYRM7 MEPCE MLLT10 MRPS26 MTCH2 MYLK2 MYO9B NBEAL1 NBR1 NDUFS3 NFATC2IP NINL NLN NPIPB6 NPIPB8 NPRL2 NTAN1 NUDT14 NUP160 NYAP1 PAPPA PDXDC1 PI4KA PINX1 PKD2 PLCD4 PLEKHA1 PPP4R3A PPP6C PRDM16 PSMC3 PTGES3L PTGES3L-AARSD1 PTPN1 PTPRA PYGB RABEP2 RABEPK RAPH1 RAPSN RFTN1 RND2 RNF185 ROBO1 RPL27 RUNDC1 SCAI SERPIND1 SGF29 SH2B1 SHTN1 SKIDA1 SLC20A2 SLC39A13 SLC39A8 SMIM19 SNAP29 SOX7 SOX8 SPACDR SPI1 SPNS1 SREBF1 STK36 STX6 SULT1A1 SULT1A2 TFDP2 THNSL1 TMEM106A TMEM161B TOM1L2 TPX2 TSC22D4 TTLL4 TTLL9 TUFM USP37 VAT1 VAX1 VIL1 VPS16 XKR6 XRN1 ZCWPW1 ZNF142

Column: 41467_2024_52583_MOESM4_ESM.xlsx-SI-Data_5-Unnamed_8
Genes (141): AARSD1 ABHD12 AGBL2 AKR1A1 AMZ1 ANKRD42 APOBR APOE ARHGAP35 ARHGEF11 ATP2A1 ATXN2L BCL2L1 BRCA1 C16orf95 CCDC88A CCDC90B CD101 CD19 CELF1 CLN3 CNOT9 COX4I2 DACH1 DCC DEFB124 DLG2 DNAJC1 DSCAM DSCAML1 DUSP15 EIF3C EIF3CL ENO4 FAM117B FAT3 FNBP4 FOXS1 GCAT GINS1 GMNC GPX6 GRB10 H2BC5 HM13 ICA1L ID1 IFI35 IL27 ISL1 JCAD KLF3 KTN1 LMF1 LRRC71 LYRM7 MEPCE MLLT10 MRPS26 MTCH2 MYLK2 MYO9B NBEAL1 NBR1 NDUFS3 NFATC2IP NINL NLN NPIPB6 NPIPB8 NPRL2 NTAN1 NUDT14 NUP160 NYAP1 PAPPA PDXDC1 PI4KA PINX1 PKD2 PLCD4 PLEKHA1 PPP4R3A PPP6C PRDM16 PSMC3 PTGES3L PTGES3L-AARSD1 PTPN1 PTPRA PYGB RABEP2 RABEPK RAPH1 RAPSN RFTN1 RND2 RNF185 ROBO1 RPL27 RUNDC1 SCAI SERPIND1 SGF29 SH2B1 SHTN1 SKIDA1 SLC20A2 SLC39A13 SLC39A8 SMIM19 SNAP29 SOX7 SOX8 SPACDR SPI1 SPNS1 SREBF1 STK36 STX6 SULT1A1 SULT1A2 TFDP2 THNSL1 TMEM106A TMEM161B TOM1L2 TPX2 TSC22D4 TTLL4 TTLL9 TUFM USP37 VAT1 VAX1 VIL1 VPS16 XKR6 XRN1 ZCWPW1 ZNF142

Column: 41467_2024_52583_MOESM4_ESM.xlsx-SI-Data_9-Supplementary_Data_9_Gene-drug_interaction_in_mapped_genes_for_basal_ganglia; 41467_2024_52583_MOESM4_ESM.xlsx-SI-Data_9-Unnamed_1; 41467_2024_52583_MOESM4_ESM.xlsx-SI-Data_9-Unnamed_3
Genes (15): ABCG2 APOE BCL2L1 DSCAM GLCCI1 GRM7 HINT1 HLA-A ITGA2B LRMDA MTNR1B PI4KA POLG SLC39A8 SULT1A1

Column: 41467_2024_52583_MOESM4_ESM.xlsx-SI-Data_12-Unnamed_11
Genes (12): ADK CIAO1 EML1 MACROD1 MAPRE2 PMFBP1 RNF185 SLC44A2 SP4 THSD7A USP3 VAC14

Column: 41467_2024_52583_MOESM4_ESM.xlsx-SI-Data_12-Unnamed_20
Genes (20): BLK BTN3A1 CLCN2 EML1 HP ITPRIPL1 LRMDA MAPRE2 MARK2 NDFIP2 NEBL RNF185 SLC44A2 SMC2 SP4 STK4 THSD7A USP3 VAC14 VCL

Column: 41467_2024_52583_MOESM4_ESM.xlsx-SI-Data_13-Unnamed_20
Genes (13): BMERB1 BTN3A2 DCC FIGNL1 HACE1 HP ISL1 KDM1A KTN1 MAPK12 ROBO1 SRA1 ZFHX3

Column: 41467_2024_52583_MOESM4_ESM.xlsx-SI-Data_14-Unnamed_11
Genes (18): APOC1 BIN1 COX8A DACT3 FAM171A2 HES4 LY6G5B LYRM7 MAPRE2 MAPT NBEAL1 NDUFS3 NYAP1 PCED1A PLEKHA1 TEAD1 TLK2 ZNF276

Column: 41467_2024_52583_MOESM4_ESM.xlsx-SI-Data_14-Unnamed_20
Genes (21): APOE BIN1 DDX39B FAM171A2 HINT1 ISG15 JAZF1 MAPRE2 MAPT MARK2 MRC2 NBEAL1 PARP8 PILRB PLEKHA1 PRKD2 PTPRA SLC39A13 SMIM19 TEAD1 ZNF276

Column: 41467_2024_52583_MOESM4_ESM.xlsx-SI-Table_16-Unnamed_11
Genes (54): ARHGEF11 ATF1 CACNB2 CADPS CD101 COPA DCC DDC DLG2 DSCAML1 ECE1 EPN2 FAM120A FAM177A1 FAM178B FANCA FHIT FIP1L1 FUT9 GCH1 GNA13 HMGA2 KIF21B KTN1 MACROD1 MAPT MSRA NCOA6 NIN NUP210L PBX3 PRDM16 RAI1 ROBO1 ROBO2 RPEL1 SLC12A9 SLC16A10 SLC39A8 SP4 SPI1 STK4 STRN SUFU SUGP1 SULF2 TBC1D13 TRPS1 UBAP2 WNT2B WSCD2 ZC3H7B ZFHX3 ZNRF3

Column: 41467_2024_52583_MOESM4_ESM.xlsx-SI-Table_16-Unnamed_20
Genes (70): ACTR1B ANKRD45 ARHGEF11 ATP5MK CACNB2 CCDC117 CD101 CERS5 CHIC2 CMTR2 COPA DCC DHX35 DUSP6 ECE1 EPN2 FAM120AOS FAM177A1 FEZF2 FHIT FTCDNL1 FUT9 GCH1 GNA13 H4C8 HP IHO1 ITCH KANSL1 KIF21B KTN1 KYAT1 LGALS9B LLPH LRATD1 MARCKS MARK2 MAU2 MSRA NIN NMRAL1 NR1H3 PAK6 PBX3 POLG PRDM16 PSMD6 RANGAP1 RBFOX1 RNF144B RNF145 RNF175 ROBO1 ROBO2 SIDT2 SLC68A1 SNX7 SOX2 SP4 ST7L STRN SULF2 TOM1L2 TPM3 TRIP6 TRPS1 TSHZ2 UBAP2 ZNF276 ZNF521

Column: 41467_2024_52583_MOESM4_ESM.xlsx-SI-Data_17-Unnamed_11
Genes (21): AKR1A1 ARID4A CACNB2 CD101 CENPW CFDP1 COL4A1 FHL5 FNBP4 HTRA1 ICA1L IRAG1 MLLT10 NINL PIP5K1B PRDM16 PTCH1 RAI1 SNRNP200 TENT5A THADA

Column: 41467_2024_52583_MOESM4_ESM.xlsx-SI-Data_17-Unnamed_20
Genes (30): ACTR10 CACNB2 CCDC17 CENPW COL4A1 FHL5 HEY2 HLA-F ICA1L IRAG1 ITPRIPL1 KLHDC4 MEF2C NEBL NMRAL1 PDGFD PIP5K1B PLEKHA1 PLEKHH2 PRDM16 PTCH1 PYGB S1PR3 SLC39A13 SNCAIP THRB TNFAIP6 TOM1L2 TRIM32 TTF2

Column: 41467_2024_52583_MOESM4_ESM.xlsx-SI-Data_18-Unnamed_11
Genes (21): DLG2 DYRK1A EXOC6 GATA4 IGF2BP3 INO80 IRAG1 IRS2 KLHL29 MAPT MEX3C MYLK2 NINL NYAP1 PKD1L3 PTK2 SLC39A8 SPATA6 TENM3 TRPS1 WDHD1

Column: 41467_2024_52583_MOESM4_ESM.xlsx-SI-Data_18-Unnamed_20
Genes (27): CHP1 COX4I2 CTSB EXOC6 GCH1 HLA-C HP IRAG1 IRS2 JAG2 KANSL1 KTN1 MEX3C NEBL NINL NUP42 PFN4 PILRB PRCP PTK2 SLC39A8 SLC5A9 SULT1A2 TENM3 TRPS1 TTC3 ZNF608
